Paper: PMC12708094
Gene lists read by software from the paper's tables and supplementary files (Rummagene). Names were converted to human gene symbols, whatever the organism studied; row order is not kept.

Column: medi-104-e46554.nxml-Table_1-Cycle
Genes (5): C2 C3 C4A C5 C6
